Paper: PMC11789577
Source: Rummagene, which extracts columns of genes from supplementary tables. Genes are given as human symbols even where the study used another organism, and not in the table's order.

Column: ADVS-12-2409708-s001.pdf-4-Gene_name
Genes (6): AFP, TP53, ERBB2, PTEN, CDKN2A, EGFR
